Paper: PMC3521006
Source: Rummagene, which extracts columns of genes from supplementary tables. Genes are given as human symbols even where the study used another organism, and not in the table's order.

Column: pone.0050988.s012.docx-0-SH-EP
Caption: monitoring phenotype dynamics as described in Methods of the SH-EP cell line (see Supplementary **Table S5**)  Candidate genes with phenotype Cell death during or after mitosis. (DOCX)  Click here for additional data file
Genes (29): AEN, SSBP1, ATAD2, NUSAP1, DLGAP5, GNL3, CIT, SMARCC1, KARS1, AURKA, MTHFD2, LMNB1, SNRPD1, NIFK, GOT1, UBE2C, DSCC1, NT5DC2, NEK2, CTSD, SMO, CPAP, TP53, CCNB1, NUCLEOLIN, RACGAP1, RFT1, SRM, MRPL3

Column: pone.0050988.s012.docx-0-SK-N-BE_2_-C
Genes (35): MND1, FASN, OIP5, MAD2L1, UBE2C, PLK1, CYCS, ENO1, SNRPD1, HK2, ERCC6L, PPRC1, INCENP, RRS1, GOT2, RAN, DDX21, NDC80, DLGAP5, EEF1E1, PIMREG, ANLN, DCTPP1, ECSIT, KIF22, TOMM40, MRPS17, PNPT1, SLC1A5, DPH5, SMO, DSCC1, NME2, SSBP1, CYC1

Column: pone.0050988.s008.xlsx-GeneList-Unnamed_2
Caption: given in Methods. The gene list is provided in an addition file (see Supplementary **Table S1**)  240 genes selected for knockdown screen. (XSLX)  Click here for additional data file
Genes (237): UCK2, PFAS, MYB, DKC1, PLK1, CYC1, LY6E, PTMA, GPATCH4, RMI2, HSPE1, TPX2, PIMREG, ANLN, DHX16, KIFC1, DDX21, NME1, PUS1, ECSIT, NDC80, WDR12, BYSL, PNPT1, RRP1, GAGE12F, RUVBL1, ADK, SMARCC1, TIMM44, MYC, KARS1, SNRPA, RABEPK, CDCA8, SNRPD1, FASN, EIF4A1, KIF14, ABCC4, RAD51, SMO, MTHFR, SLC16A1, FBL, PYCR1, BLM, ECE2, TP53, EIF2B5, CIT, MCM6, CYCS, GOT2, PPAT, IFRD2, CCNA2, SIAH2, RAN, WDR3, GRPEL1, AURKB, SLC7A5, PRMT5, FUS, LMTK1, MYCN, KIF23, CDCA4, MTHFD2, AURKA, MRPS30, WDR77, MDM2, DCTPP1, NCAPH, WDR43, NUF2, URB2, MRPS27, TIMM10, HDGF, TRAP1, ERCC6L, NAA10, CENPF, RUMY1, SNRPF, SNRPE, RPUSD4, CEP55, CSKMT, EEF1E1, CIAO1, LYAR, FOXM1, PBK, SRM, INCENP, ZWINT, ESCO2, RRS1, SPC25, GPT, TYMS, KATNB1, CDC20, AHCY, RRM2, SACK1D, FARSB, MZT2B, SUV39H2, CPAP, CDC45, SGO2, CMSS1, BUB1, PPIF, PRKDC, WDHD1, ENO1, MIP, NIFK, DSCC1, AEN, TTLL12, PA2G4, NUCLEOLIN, POLE2, TOMM40, MELK, MRPL3, CCNB2, CTSD, FIRRM, SNX5, ENTR1, CAD, RUMY4, HILPDA, CCNB1, NME2, DPH2, TTK, ATAD2, MND1, POLR3D, OIP5, HMMR, MAD2L1, SHMT2, UBE2C, BUB1B, TMEM97, RACGAP1, CCT4, RRP9, BOLA2, PHB1, NUSAP1, HDHD5, PRELID1, NT5DC2, RFT1, HK2, MRPS17, SHH, PNP, KIF2C, GNL3, RUVBL2, PRC1, NEK2, CDKN3, FJX1, EXO1, SNRPB, DCAF4, RSL1D1, FADS1, PPAN, CENPU, RAD54L, CPS1, DPH5, NPM1, EXOSC7, PACRGL, MTR, KIF15, POLQ, CENPA, TSEN2, SLC25A26, KIF11, RFC4, KIF22, NIPSNAP1, KNSTRN, NIP7, HMGB2, RSL24D1, CDK4, DLGAP5, EXOSC2, TK1, CENPE, POLD2, PRMT2IP, DEPDC1B, CDC25C, SAMM50, GOT1, SLC1A5, PPM1G, PPRC1, TOP2A, LAS1L, LDHB, HSP90AB1, CDCA5, CTNNB1, METTL1, HSPD1, PFDN6, CDK1, NSDHL, DTL, SSBP1, PCOLCE2, NDUFAF2, GLUD1, CDC6, SFXN2, LMNB1, PLD6
